Paper: PMC12051981
Source: Rummagene, which extracts columns of genes from supplementary tables. Genes are given as human symbols even where the study used another organism, and not in the table's order.

Column: ccid-18-1071.nxml-Table_1-Gene
Genes (5): ATP6V1A, CLDN23, ECSIT, LRFN5, USP16

Column: ccid-18-1071.nxml-Table_2-Gene
Genes (6): ATP6V1A, CLDN23, ECSIT, GAPDH, LRFN5, USP16
